Paper: PMC7013041
Source: Rummagene, which extracts columns of genes from supplementary tables. Genes are given as human symbols even where the study used another organism, and not in the table's order.

Column: Data_Sheet_3.xlsx-motif_peptide_raw-Unnamed_3; Data_Sheet_3.xlsx-significanct_peptide-Unnamed_3
Caption: present in all three breast cell lines (the complete data set is supplied in **Supplemental File S3**)  Sialoglycosite analysis. Raw mass spectrometry data from SPEG experiments for protein abundance and identified peptide sequences containing sialoglycosites is provided  Click here for additional data file
Genes (717): A4GALT, ABCA1, ABCA12, ABCA2, ABCA3, ABCA5, ABHD12, ACE, ACE2, ACP2, ACP3, ACTB, ACTG1, ACTR2, ACVR1, ADAM10, ADAM15, ADAM17, ADAM8, ADAM9, ADAMTS15, ADGRA3, ADGRF5, ADGRG1, ADGRG6, ADGRL2, ADGRV1, AGRN, ALCAM, AMIGO1, AMIGO2, AMIGO3, ANGPT1, ANGPTL2, ANO9, ANOS1, ANTXR1, APLP2, APMAP, APP, ARSB, ARSD, ARSK, ARSL, ASAH1, ASPH, ATF6, ATF6B, ATL3, ATP1B1, ATP1B3, ATP6AP1, ATP6V0A1, ATP6V0A2, ATP6V0E1, ATP6V0E2, ATRN, AXL, AZGP1, B3GALT6, B3GLCT, B3GNT2, B4GALNT4, B4GALT3, BACE1, BCAM, BCHE, BLOC1S2, BMP1, BMP7, BPNT2, BSCL2, BSG, BST2, BTD, BTN2A1, C19orf38, C2, CA12, CACNA2D1, CADM1, CADM4, CALU, CASD1, CCDC47, CD109, CD151, CD164, CD22, CD274, CD276, CD36, CD44, CD46, CD47, CD58, CD59, CD63, CD68, CD74, CD82, CDC42EP3, CDC50A, CDC50B, CDCP1, CDH24, CDH3, CDH4, CEACAM1, CEACAM5, CELSR1, CELSR2, CEMIP2, CERCAM, CERS2, CERS4, CERS5, CERS6, CHST11, CHST12, CHST7, CLDN12, CLDND1, CLIC1, CLN5, CLPTM1, CLU, CNN3, CNNM3, CNNM4, CNPY3, CNTNAP1, COL12A1, COL18A1, COL5A1, COL6A1, COL6A2, COLGALT1, CPAMD8, CPD, CPE, CPVL, CREB3, CREB3L1, CREG1, CRELD1, CRIM1, CRLF1, CRTAP, CSF2RA, CSPG4, CTBS, CTSA, CTSB, CTSC, CTSD, CTSF, CTSL, CXADR, DAG1, DCBLD1, DGCR2, DISP1, DNASE2, DPP4, DPP7, DSCAML1, DSG2, ECE1, EDEM3, EEF2, EFCAB14, EFNA3, EFNB2, EGFR, EIF2AK3, ELAPOR1, ELFN1, ELFN2, ELOVL6, EMB, EMC1, EMC10, EMD, EMP1, ENPP1, ENPP5, ENTPD3, ENTPD7, ENTPD8, EOGT, EPCAM, EPDR1, EPHA1, EPHA2, EPHB2, EPHB3, EPHB4, ERAP2, ERBB2, ERBB4, ERLIN2, ERMP1, ERO1A, ERO1B, ESAM, EXT1, EXT2, EXTL3, F2R, F3, FAM20B, FAM20C, FAM234A, FAM234B, FAS, FAT1, FAT4, FBN1, FCGRT, FGFR1, FGFR2, FGFR3, FGFR4, FICD, FKBP10, FKBP14, FKBP9, FKRP, FLT4, FN1, FNDC10, FOLR1, FOXRED2, FREM2, FRRS1, FSTL1, FUCA1, FUCA2, FZD4, GAA, GALNS, GALNT10, GALNT3, GALNT5, GANAB, GBA1, GCNT2, GDF15, GDPD5, GFRA1, GGT1, GGT7, GLA, GLB1, GLB1L, GLCE, GLG1, GLMP, GM2A, GNPTAB, GNPTG, GNS, GOLM1, GPC1, GPNMB, GPR107, GPR158, GPR160, GPR87, GRIK3, GRN, GUSB, GXYLT1, HEG1, HEXA, HGSNAT, HLA-A, HLA-B, HLA-DPA1, HLA-DPB1, HLA-DRA, HLA-DRB1, HLA-DRB3, HMCN1, HP, HPN, HPSE, HRH1, HS2ST1, HSP90B1, HSPA13, HYAL2, HYOU1, ICAM1, ICAM2, ICAM5, ICOSLG, IDS, IDUA, IFNAR1, IGF1R, IGF2R, IGFBP3, IGFBPL1, IGSF1, IGSF3, IGSF8, IGSF9, IKBIP, IL10RB, IL13RA1, IL17RA, IL17RC, IL1RAP, IL27RA, IL4R, IL6ST, INSR, ITFG1, ITGA1, ITGA2, ITGA3, ITGA5, ITGA6, ITGAV, ITGB1, ITGB2, ITGB3, ITGB5, ITGB6, ITM2B, ITPR2, JAG1, JKAMP, JPT1, KIAA1549, KIRREL1, KITLG, KLK6, L1CAM, LAMA3, LAMA5, LAMB1, LAMB2, LAMB3, LAMC1, LAMC2, LAMP1, LAMP2, LAMP3, LCN2, LDLR, LEMD2, LEMD3, LGALS3BP, LGMN, LIF, LIFR, LMF2, LNPEP, LOX, LOXL2, LRIG1, LRIG2, LRIG3, LRP1, LRP10, LRP11, LRP12, LRPAP1, LRRC8A, LTBP1, LTBP3, LYPD3, M6PR, MAGT1, MAN2A1, MAN2A2, MAN2B1, MAN2B2, MANBA, MBTPS1, MCAM, MCOLN1, MEGF8, MERTK, MET, MFGE8, MGAT2, MGAT5B, MIA3, MICA, MICB, MILR1, MINPP1, MPZL1, MPZL2, MRC2, MST1R, MUC16, MUC4, MUC5B, MXRA8, MYOF, MYORG, NAAA, NAALADL2, NAGLU, NBL1, NCAM2, NCEH1, NCLN, NCR3LG1, NCSTN, NDST2, NDUFA12, NECTIN1, NECTIN3, NECTIN4, NEGR1, NEMP1, NEO1, NEU1, NHLRC3, NOG, NOTCH1, NOTCH3, NPC1, NPC2, NPTN, NPTXR, NPY1R, NRCAM, NRP1, NT5E, NTSR1, NUP210, NXPH4, OLFM1, OLFML3, OSMR, OSTM1, P2RX4, P3H1, P3H4, P4HA1, P4HA2, P4HTM, PACC1, PAM, PANX1, PCDH1, PCDH7, PCDHA4, PCDHB2, PCDHB8, PCDHGA7, PCDHGB1, PCDHGB5, PCDHGC3, PCSK7, PCYOX1, PDGFC, PFN1, PGAP3, PGAP6, PGLYRP2, PIEZO1, PIGS, PIGT, PLA2G15, PLAU, PLAUR, PLBD1, PLBD2, PLD3, PLOD1, PLOD2, PLOD3, PLPP1, PLPP2, PLXDC2, PLXNA1, PLXNA2, PLXNA3, PLXNB1, PLXNB2, PLXNB3, PLXND1, PODXL, PODXL2, POFUT2, POFUT4, POGLUT1, POGLUT2, POGLUT3, POMGNT2, POMT1, POMT2, PPIB, PPIC, PPT1, PRCP, PRKCSH, PRLR, PROM2, PRSS23, PSAP, PTGER3, PTGFRN, PTGS2, PTK7, PTPRF, PTPRG, PTPRJ, PTPRK, PTPRM, PTPRS, PTTG1IP, PVR, PXDN, QSOX1, QSOX2, RAMP3, RCN1, RCN3, RET, RNF13, RNF149, ROBO1, ROBO2, RPL4, RPL7, RPN1, RRBP1, RXYLT1, S1PR5, SCAP, SCARA3, SCARB1, SCARB2, SCNN1B, SCUBE2, SDK1, SDK2, SEL1L, SEMA3C, SEMA4B, SEMA4C, SEMA4D, SEMA4G, SERINC3, SERINC5, SERPINA1, SERPINA3, SERPINA5, SERPINA6, SERPINE2, SERPINI1, SEZ6L2, SIAE, SIDT1, SIRPA, SLAMF7, SLC11A2, SLC12A5, SLC12A9, SLC15A4, SLC1A5, SLC23A2, SLC24A3, SLC29A1, SLC2A1, SLC2A13, SLC2A4, SLC39A14, SLC39A6, SLC3A2, SLC43A3, SLC44A1, SLC44A2, SLC46A1, SLC4A7, SLC6A14, SLC6A8, SLC6A9, SLC8B1, SLC9A7, SLC9D1, SLCO3A1, SLCO4A1, SLITRK4, SLITRK6, SMO, SMPD1, SMPDL3A, SMPDL3B, SOD3, SORCS2, SORL1, SORT1, SPINT2, SPPL2A, SPPL2B, SRPRA, SSR1, SSR2, ST14, ST3GAL1, ST3GAL4, ST6GAL1, ST6GALNAC2, ST8SIA4, STIM1, STT3A, STT3B, SUCO, SULF1, SULF2, SUMF1, SUN1, SUN2, TACSTD2, TCTN1, TCTN2, TCTN3, TENM3, TFPI2, TFRC, TGFB1, TGFB2, TGFB3, TGFBR1, TGFBR2, THBD, THBS3, THSD4, TIMP1, TIMP3, TLR2, TLR3, TLR5, TM2D1, TM2D3, TM9SF1, TM9SF3, TMED4, TMED9, TMEM106C, TMEM131, TMEM131L, TMEM132A, TMEM178B, TMEM179B, TMEM181, TMEM219, TMEM231, TMEM245, TMEM248, TMEM259, TMEM260, TMEM62, TMEM63C, TMEM67, TMEM87A, TMEM9, TMPO, TMPRSS13, TMPRSS2, TMTC3, TMX3, TNC, TNFRSF10A, TNFRSF11A, TNFRSF21, TOR1AIP1, TOR1B, TOR2A, TOR4A, TPBG, TPP1, TRIL, TRIM13, TSPAN1, TSPAN15, TSPAN3, TSPAN31, TSPAN4, TSPAN8, TSPAN9, TTC17, TTYH3, TUBA1C, TUBB, TUSC3, TXNDC11, TXNDC15, TXNDC16, TYRO3, UGGT1, UGGT2, UST, VASN, VCAM1, VIPR1, VSIG10, VSIG10L, VTCN1, WBP1, WDR82, WFS1, XPR1, YIPF3, YTHDF3, YWHAZ, ZBTB10

Column: Data_Sheet_3.xlsx-Cut-off_significant-Unnamed_3
Genes (201): ABCA1, ABCA2, ACP2, ADAM17, ADAMTS15, ADGRG6, ADGRV1, AMIGO2, APP, ATP1B1, ATP6V0A2, ATP6V0E2, ATRN, B3GALT6, B3GNT2, B4GALT3, BLOC1S2, BMP7, BST2, BTN2A1, CADM1, CADM4, CD109, CD274, CD276, CD44, CD74, CD82, CDC50A, CDC50B, CEMIP2, CERS2, CHST12, CHST7, CLIC1, CLPTM1, CNNM4, CNPY3, CNTNAP1, COL12A1, COL5A1, CREB3, CTBS, CTSC, DAG1, EFCAB14, EGFR, EIF2AK3, ELAPOR1, EMD, ENPP1, ENPP5, ENTPD8, EPHB4, ERLIN2, ERO1A, ERO1B, FAM234B, FAT1, FAT4, FKBP10, FUCA1, FUCA2, GAA, GBA1, GCNT2, GDF15, GFRA1, GGT7, GLCE, GNPTAB, GNS, GPR158, GXYLT1, HEXA, HLA-B, HLA-DPA1, HLA-DPB1, HMCN1, HSP90B1, HSPA13, HYAL2, HYOU1, ICAM2, IDS, IGF1R, IGF2R, IGFBP3, IGSF1, IGSF3, IL4R, IL6ST, INSR, ITFG1, ITGA1, ITGA2, ITGA3, ITGB1, ITGB2, ITGB5, L1CAM, LAMA5, LAMB1, LAMB2, LAMC1, LAMP1, LGALS3BP, LIFR, LNPEP, LOX, LRIG1, LRPAP1, LYPD3, MAN2B1, MEGF8, MET, MICB, MST1R, MUC16, MUC5B, NCAM2, NCLN, NDST2, NEGR1, NEO1, NPC1, NRCAM, NUP210, OSMR, OSTM1, P2RX4, P3H4, P4HA1, PCDH1, PCDHGB1, PCDHGC3, PGAP6, PLA2G15, PLAU, PLBD1, PLOD1, PLXND1, POGLUT2, PRKCSH, PSAP, PTPRG, PTPRJ, PTPRK, PTPRS, RET, RNF149, RPL7, SCAP, SCARA3, SCARB2, SDK1, SDK2, SEL1L, SEMA4C, SEMA4D, SERPINA3, SERPINA5, SIDT1, SIRPA, SLC12A5, SLC1A5, SLC6A14, SORL1, SPINT2, SPPL2A, SRPRA, ST14, ST3GAL1, ST6GALNAC2, STT3A, SUCO, SULF1, SUMF1, SUN1, SUN2, TCTN1, TCTN2, TENM3, TFPI2, THBD, THBS3, THSD4, TLR2, TLR3, TLR5, TNFRSF10A, TRIL, TSPAN1, TUBA1C, TUBB, UGGT1, UGGT2, WBP1, WDR82, WFS1, YWHAZ
